Paper: PMC3118222
Source: Rummagene, which extracts columns of genes from supplementary tables. Genes are given as human symbols even where the study used another organism, and not in the table's order.

Column: emmm0002-0338.nxml--Gene
Caption: focus mostly on results obtained with transgenic, mutant, knock-out or knock-down mice summarized in **Table 1**  Major metabolic phenotypes of cell cycle regulators mutant miceCyclin D1Cyclin D2Cyclin D3CDK4CDK5CDK6CDK2CDK9E2F1pRbp107P18INK4cP27Kip1P21
Genes (8): CDK2 CDK4 CDK5 CDK6 CDK9 E2F1 RB1 RBL1
